Gene lists read by software from the paper's tables and supplementary files (Rummagene). Names were converted to human gene symbols, whatever the organism studied; row order is not kept.

Genes (31): ADAMTS12, ADAMTS6, ARHGAP30, ASAP3, ATOH8, BHLHE41, COL4A6, CTNNBIP1, CXCL14, DIRAS3, DLC1, EGR1, EPHB1, GADD45B, GAPDH, GRPR, IL24, INCA1, ITGBL1, PIM1, PLEKHG5, RORA, ROS1, SEMA5A, SLIT2, SNAI2, SOX7, TFPI2, TWIST1, WNT10B, WNT7B
Column: ijmm-42-02-0966.nxml--Gene
Caption: as target gene/GAPDH using the 2−ΔΔCq method (9). The primers used are shown in **Table I**  Primer sequences for reverse transcription-quantitative polymerase chain reaction analysisRORAEGR1WNT7BBHLHE41ROS1PLEKHG5SNAI2SEMA5ATWIST1ASAP3ATOH8GADD45BPIM1ARHGAP30INCA1GRPRIL24ADAMTS12DIRAS3SLIT2TFPI2CTNNBIP1EPHB1CXCL14COL4A6ADAMTS6DLC1ITGBL1WNT10BSOX7GAPDH

Paper: PMC6034930
